Paper: PMC12134089
Gene lists read by software from the paper's tables and supplementary files (Rummagene). Names were converted to human gene symbols, whatever the organism studied; row order is not kept.

Column: 41598_2025_Article_4458.nxml-Table_2-Functionality; 41598_2025_4458_MOESM3_ESM.docx-0-No; 41598_2025_4458_MOESM5_ESM.docx-0-Functionality
Genes (11): ATP5PF, F10, F11, F12, F2, F3, F5, F7, F8, F9, MAMLD1
